Paper: PMC8556332 (part 2 of 2)
Source: Rummagene, which extracts columns of genes from supplementary tables. Genes are given as human symbols even where the study used another organism, and not in the table's order.

Column: 41398_2021_1681_MOESM2_ESM.xlsx-Suppl_Table_6-Supplementary_Table_6_Differentially_expressed_genes_associated_with_SCZ
Caption: progressively downregulated over time, in the early progenitor stages and in differentiated cells (Fig. **1**)  Supplementary Tables
Genes (559): ABCA10, ABCA8, ABCA9, ABCC4, ABCC9, ABCG2, ABHD1, ABLIM3, ACAA1, ACO1, ACP3, ACSL1, ACSL3, ACTG2, ADAMTS17, ADAMTS19, ADAMTSL3, ADCY2, ADGRE5, ADGRF4, ADGRG6, ADI1, AFAP1L2, AFP, AGBL4, AIM2, AJUBA, AKAP7, ALCAM, ALDH1A1, ALDH1A3, ALKBH2, ALOX15, ALX1, ALX4, AMBP, ANKRD30BL, ANKRD33B, ANO10, ANO2, ANXA3, AP1M2, AP1S3, APELA, APMAP, APOBEC3G, APOL3, ARHGAP29, ARHGEF16, ARHGEF28, ARHGEF38, ARPC2, ASS1, ASTN2, ATP1A4, ATP6V0D2, ATP8A2, BARX2, BCO1, BDKRB2, BEND4, BHLHE22, BHMT, BICC1, BMF, BMP3, C10orf105, C17orf113, C1orf210, C5orf58, C7, C8orf88, CA10, CA3, CA4, CA5B, CA8, CACNA1D, CACNA1E, CACNG5, CALCB, CAPN13, CAPN6, CASP10, CASP4, CATSPERG, CAVIN2, CCDC148, CCDC198, CCDC3, CCDC85A, CD22, CD38, CD44, CD69, CD70, CD74, CD9, CDC20B, CDH23, CDO1, CDON, CEBPA, CEMIP, CEP63, CES1, CFAP91, CFC1, CFC1B, CFH, CFTR, CGB3, CGB8, CHI3L1, CHODL, CHST4, CIMIP2A, CLDN19, CLMB, CLYBL, CMYA5, CNTN3, COL17A1, COL21A1, COL3A1, COL4A6, COL6A3, COL6A5, COMMD7, CORO2A, CPA4, CPAMD8, CPD, CPXM2, CR2, CRISPLD2, CRYAB, CRYBG1, CTSB, CUL4B, CXCL14, CXCL8, CYB561, CYB5A, CYP24A1, CYP4X1, DBX1, DBX2, DCDC1, DCN, DDX25, DGKK, DIO3, DLEC1, DMKN, DMRTC1, DMRTC1B, DNAAF1, DOCK8, DOK4, DPYS, DRC11, EDA, EDN3, EEPD1, EFNA1, ELF4, ELOVL1, EMCN, ENDOU, ENG, ENPP5, EPAS1, EPB41L4B, EPHX2, EPS8, ERVMER34-1, ESRP1, ESRP2, ESRRB, ETHE1, F10, F5, FAM181A, FAM43B, FBLN2, FBN3, FERMT1, FGD5, FGF18, FGF19, FGF5, FLI1, FLT1, FMOD, FNDC1, FNDC5, FOXF1, FOXI3, FRK, FRMD3, FRMD6, FUT1, FXYD1, FXYD3, GABRA4, GABRP, GALNT7, GAS2, GASK1A, GBP3, GCNT1, GDF6, GDF7, GLDN, GLRA2, GLYCTK, GNGT1, GOLIM4, GOSR2, GPC3, GPC5, GPR83, GPRC5A, GPRC5C, GRAMD2A, GRHL2, GRIN2C, GRIP2, GRK5, HAAO, HAND2, HECW2, HEYL, HFM1, HGF, HHEX, HLA-DOA, HOPX, HOXC8, HPGD, HRH1, HS6ST3, HSD17B2, IFFO2, IFI44, IGF1, IGFN1, IL17B, IL7R, IQANK1, IQCB1, IRF8, IRS4, ITGA2, ITGB6, ITIH3, ITIH5, ITM2A, JPH1, KALRN, KCNB1, KCNE1, KCNG3, KCNJ11, KCNK5, KCNMA1, KCNV1, KCTD8, KDF1, KIAA0319L, KIF12, KLK13, KLK8, KRT15, KRT17, KRT23, KRT7, KYNU, LAMB4, LCP1, LGI2, LGI4, LILRA6, LMX1A, LOC102723475, LOC400499, LOC441239, LONRF3, LOX, LPAR3, LRRC8C, LRRK2, LXN, LY6K, LYPD6, LYPD6B, MACO1, MAG, MAGEB17, MAL2, MANSC4, MAP3K12, MAP3K5, MARVELD2, MBD2, MCFD2, MEGF6, MFAP5, MGP, MGST1, MICB, MKX, MMD, MME, MMP1, MMP13, MPPED2, MPZL2, MT1F, MUSTN1, MYEOV, MYH15, MYO3B, MYOM1, MYPN, NABP1, NCEH1, NDNF, NECAB1, NFAT5, NFE2L3, NGFR, NIPAL1, NLGN4Y, NMU, NOMO1, NOS2, NPPB, NPR1, NR2F1, NR4A2, NREP, NRG2, NRK, NT5C1B, NT5DC1, NT5E, NUAK1, NUMB, NUPR1, ODAPH, OLFML2B, OLIG3, ONECUT3, OSBPL11, OTOG, PAPLN, PAPPA2, PAQR5, PAQR9, PAX5, PAX9, PBX1, PCDH11X, PCDH11Y, PCOLCE2, PCSK2, PCSK9, PCYOX1, PDE5A, PDE7B, PDZRN4, PENK, PERP, PGM5, PHACTR2, PITX2, PKD1L1, PLAU, PLCL1, PLEKHF2, PLIN5, PMM2, POF1B, POSTN, POU2F2, PPM1J, PPP1R14A, PRDM11, PRDM6, PREX2, PRIMA1, PRKAA1, PROKR2, PRPH, PRRG4, PRSS12, PRSS16, PRSS35, PTGER4, PTH1R, PTHLH, RAB25, RAB27B, RAMP2, RANBP3L, RASEF, RASL11A, RASL11B, RBM11, RCSD1, RETREG1, RFPL1, RGS17, RGS4, RGS9, RHCE, RHOB, RIMS4, RNASE1, RNF212, RNF43, RPRM, RPS6KA5, RSPH10B, RSPO4, RTL5, SACK1F, SAMD9, SAMD9L, SAT1, SAXO2, SCN2B, SCN9A, SDC1, SELENOV, SELENOW, SERINC3, SERPINE1, SFRP1, SFRP2, SGCG, SH3GL3, SHF, SHISA2, SLC16A10, SLC16A4, SLC16A6, SLC19A3, SLC24A2, SLC24A3, SLC24A4, SLC26A7, SLC2A12, SLC30A2, SLC35A2, SLC39A8, SLC40A1, SLC4A4, SLC5A7, SLC6A13, SLC6A15, SLC6A17, SLC7A2, SLC7A3, SLC9D1, SMAD7, SMIM43, SMTNL2, SNCA, SNX10, SNX20, SOFU1, SOWAHA, SP6, SPMIP5, SPOCK3, SPR, SQOR, SRPX2, SSUH2, STC1, STEAP1, STEAP2, STEAP4, STOM, SULT1E1, SYK, SYNPO2, SYT12, SYT13, TAT, TBX18, TBX3, TBX5, TBXAS1, TCN2, TFAP2C, TFPI, THBS4, THRB, TLR1, TMEM100, TMEM117, TMEM215, TMEM245, TMEM54, TMEM64, TMEM72, TMT1A, TNFAIP8, TNFRSF10A, TNFRSF14, TNMD, TPRG1, TRABD2B, TRAF3IP2, TRAPPC3L, TRHDE, TRMT9B, TRPM3, TRPS1, TSLP, TSPAN7, TSTD1, TTLL7, TTR, TXLNB, TXNRD1, UACA, UBXN10, UPB1, UPK1B, USH1C, USH1G, USP12, VASH2, VCX3B, VEGFD, VGLL3, VIT, VSIG10L2, VWA5A, VWC2, WBP1L, WDR20, WDR38, WDR72, WIF1, WNT2B, XRRA1, YBX2, YIPF1, ZBTB38, ZDHHC19, ZIM2, ZNF488, ZNF648

Column: 41398_2021_1681_MOESM2_ESM.xlsx-Suppl_Table_6-Unnamed_8
Caption: progressively downregulated over time, in the early progenitor stages and in differentiated cells (Fig. **1**)  Supplementary Tables
Genes (557): ABCA10, ABCA8, ABCA9, ABCC4, ABCC9, ABCG2, ABHD1, ABLIM3, ACAA1, ACO1, ACP3, ACSL1, ACSL3, ACTG2, ADAMTS17, ADAMTS19, ADAMTSL3, ADCY2, ADGRE5, ADGRF4, ADGRG6, ADI1, AFAP1L2, AFP, AGBL4, AIM2, AJUBA, AKAP7, ALCAM, ALDH1A1, ALDH1A3, ALKBH2, ALOX15, ALX1, ALX4, AMBP, ANKRD30BL, ANKRD33B, ANO10, ANO2, ANXA3, AP1M2, AP1S3, APELA, APMAP, APOBEC3G, APOL3, ARHGAP29, ARHGEF16, ARHGEF28, ARHGEF38, ARPC2, ASS1, ASTN2, ATP1A4, ATP6V0D2, ATP8A2, BARX2, BCO1, BDKRB2, BEND4, BHLHE22, BHMT, BICC1, BMF, BMP3, C10orf105, C17orf113, C1orf210, C5orf58, C7, C8orf88, CA10, CA3, CA4, CA5B, CA8, CACNA1D, CACNA1E, CACNG5, CALCB, CAPN13, CAPN6, CASP10, CASP4, CATSPERG, CAVIN2, CCDC148, CCDC198, CCDC3, CCDC85A, CD22, CD38, CD44, CD69, CD70, CD74, CD9, CDC20B, CDH23, CDO1, CDON, CEBPA, CEMIP, CEP63, CES1, CFAP91, CFC1, CFC1B, CFH, CFTR, CGB3, CGB8, CHI3L1, CHODL, CHST4, CIMIP2A, CLDN19, CLMB, CLYBL, CMYA5, CNTN3, COL17A1, COL21A1, COL3A1, COL4A6, COL6A3, COL6A5, COMMD7, CORO2A, CPA4, CPAMD8, CPD, CPXM2, CR2, CRISPLD2, CRYAB, CRYBG1, CTSB, CUL4B, CXCL14, CXCL8, CYB561, CYB5A, CYP24A1, CYP4X1, DBX1, DBX2, DCDC1, DCN, DDX25, DGKK, DIO3, DLEC1, DMKN, DMRTC1, DMRTC1B, DNAAF1, DOCK8, DOK4, DPYS, DRC11, EDA, EDN3, EEPD1, EFNA1, ELF4, ELOVL1, EMCN, ENDOU, ENG, ENPP5, EPAS1, EPB41L4B, EPHX2, EPS8, ERVMER34-1, ESRP1, ESRP2, ESRRB, ETHE1, F10, F5, FAM181A, FAM43B, FBLN2, FBN3, FERMT1, FGD5, FGF18, FGF19, FGF5, FLI1, FLT1, FMOD, FNDC1, FNDC5, FOXF1, FOXI3, FRK, FRMD3, FRMD6, FUT1, FXYD1, FXYD3, GABRA4, GABRP, GALNT7, GAS2, GASK1A, GBP3, GCNT1, GDF6, GDF7, GLDN, GLRA2, GLYCTK, GNGT1, GOLIM4, GOSR2, GPC3, GPC5, GPR83, GPRC5A, GPRC5C, GRAMD2A, GRHL2, GRIN2C, GRIP2, GRK5, HAAO, HAND2, HECW2, HEYL, HFM1, HGF, HHEX, HLA-DOA, HOPX, HOXC8, HPGD, HRH1, HS6ST3, HSD17B2, IFFO2, IFI44, IGF1, IGFN1, IL17B, IL7R, IQANK1, IQCB1, IRF8, IRS4, ITGA2, ITGB6, ITIH3, ITIH5, ITM2A, JPH1, KALRN, KCNB1, KCNE1, KCNG3, KCNJ11, KCNK5, KCNMA1, KCNV1, KCTD8, KDF1, KIAA0319L, KIF12, KLK13, KLK8, KRT15, KRT17, KRT23, KRT7, KYNU, LAMB4, LCP1, LGI2, LGI4, LILRA6, LMX1A, LOC102723475, LONRF3, LOX, LPAR3, LRRC8C, LRRK2, LXN, LY6K, LYPD6, LYPD6B, MACO1, MAG, MAGEB17, MAL2, MANSC4, MAP3K12, MAP3K5, MARVELD2, MBD2, MCFD2, MEGF6, MFAP5, MGP, MGST1, MICB, MKX, MMD, MME, MMP1, MMP13, MPPED2, MPZL2, MT1F, MUSTN1, MYEOV, MYH15, MYO3B, MYOM1, MYPN, NABP1, NCEH1, NDNF, NECAB1, NFAT5, NFE2L3, NGFR, NIPAL1, NLGN4Y, NMU, NOMO1, NOS2, NPPB, NPR1, NR2F1, NR4A2, NREP, NRG2, NRK, NT5C1B, NT5DC1, NT5E, NUAK1, NUMB, NUPR1, ODAPH, OLFML2B, OLIG3, ONECUT3, OSBPL11, OTOG, PAPLN, PAPPA2, PAQR5, PAQR9, PAX5, PAX9, PBX1, PCDH11X, PCDH11Y, PCOLCE2, PCSK2, PCSK9, PCYOX1, PDE5A, PDE7B, PDZRN4, PENK, PERP, PGM5, PHACTR2, PITX2, PKD1L1, PLAU, PLCL1, PLEKHF2, PLIN5, PMM2, POF1B, POSTN, POU2F2, PPM1J, PPP1R14A, PRDM11, PRDM6, PREX2, PRIMA1, PRKAA1, PROKR2, PRPH, PRRG4, PRSS12, PRSS16, PRSS35, PTGER4, PTH1R, PTHLH, RAB25, RAB27B, RAMP2, RANBP3L, RASEF, RASL11A, RASL11B, RBM11, RCSD1, RETREG1, RFPL1, RGS17, RGS4, RGS9, RHCE, RHOB, RIMS4, RNASE1, RNF212, RNF43, RPRM, RPS6KA5, RSPH10B, RSPO4, RTL5, SACK1F, SAMD9, SAMD9L, SAT1, SAXO2, SCN2B, SCN9A, SDC1, SELENOV, SELENOW, SERINC3, SERPINE1, SFRP1, SFRP2, SGCG, SH3GL3, SHF, SHISA2, SLC16A10, SLC16A4, SLC16A6, SLC19A3, SLC24A2, SLC24A3, SLC24A4, SLC26A7, SLC2A12, SLC30A2, SLC35A2, SLC39A8, SLC40A1, SLC4A4, SLC5A7, SLC6A13, SLC6A15, SLC6A17, SLC7A2, SLC7A3, SLC9D1, SMAD7, SMIM43, SMTNL2, SNCA, SNX10, SNX20, SOFU1, SOWAHA, SP6, SPMIP5, SPOCK3, SPR, SQOR, SRPX2, SSUH2, STC1, STEAP1, STEAP2, STEAP4, STOM, SULT1E1, SYK, SYNPO2, SYT12, SYT13, TAT, TBX18, TBX3, TBX5, TBXAS1, TCN2, TFAP2C, TFPI, THBS4, THRB, TLR1, TMEM100, TMEM117, TMEM215, TMEM245, TMEM54, TMEM64, TMEM72, TMT1A, TNFAIP8, TNFRSF10A, TNFRSF14, TNMD, TPRG1, TRABD2B, TRAF3IP2, TRAPPC3L, TRHDE, TRMT9B, TRPM3, TRPS1, TSLP, TSPAN7, TSTD1, TTLL7, TTR, TXLNB, TXNRD1, UACA, UBXN10, UPB1, UPK1B, USH1C, USH1G, USP12, VASH2, VCX3B, VEGFD, VGLL3, VIT, VSIG10L2, VWA5A, VWC2, WBP1L, WDR20, WDR38, WDR72, WIF1, WNT2B, XRRA1, YBX2, YIPF1, ZBTB38, ZDHHC19, ZIM2, ZNF488, ZNF648

Column: 41398_2021_1681_MOESM2_ESM.xlsx-Suppl_Table_7-Supplementary_Table_7_Standardized_expression_levels_and_cluster_assignments_of_SCZ-associated_genes
Caption: progressively downregulated over time, in the early progenitor stages and in differentiated cells (Fig. **1**)  Supplementary Tables
Genes (370): ABCA10, ABCA8, ABCC9, ABCG2, ACAA1, ACSL1, ACSL3, ACTG2, ADAMTS17, ADAMTS19, ADAMTSL3, ADCY2, ADI1, AFAP1L2, AFP, AGBL4, AJUBA, ALDH1A1, ALKBH2, ALX1, ALX4, AMBP, ANKRD30BL, ANO10, ANO2, ANXA3, AP1M2, AP1S3, APELA, APMAP, APOL3, ARHGEF28, ARPC2, ATP6V0D2, BCO1, BDKRB2, BHLHE22, BICC1, BMF, BMP3, C10orf105, C17orf113, C1orf210, C5orf58, C7, C8orf88, CA10, CA3, CA4, CACNA1D, CACNA1E, CAPN13, CAPN6, CASP4, CATSPERG, CAVIN2, CCDC148, CCDC198, CCDC3, CCDC85A, CD22, CD38, CD44, CD9, CDH23, CDON, CEMIP, CES1, CFAP91, CFC1, CFC1B, CFH, CFTR, CGB3, CHI3L1, CHODL, CHST4, CLDN19, CLMB, CMYA5, CNTN3, COL21A1, COL3A1, COL6A3, COL6A5, CORO2A, CPA4, CPAMD8, CPD, CPXM2, CR2, CRISPLD2, CRYAB, CRYBG1, CTSB, CUL4B, CXCL8, CYB561, CYB5A, DBX1, DBX2, DCN, DDX25, DGKK, DIO3, DMKN, DNAAF1, DOK4, DPYS, DRC11, EDA, EDN3, EEPD1, ELF4, ELOVL1, EMCN, ENG, ENPP5, EPAS1, EPB41L4B, EPS8, ERVMER34-1, ESRP1, ESRP2, ESRRB, F5, FAM181A, FAM43B, FGD5, FGF18, FGF19, FGF5, FLI1, FLT1, FMOD, FNDC1, FNDC5, FOXF1, FOXI3, FRMD6, FUT1, FXYD1, GABRA4, GABRP, GALNT7, GAS2, GBP3, GCNT1, GDF6, GLDN, GLRA2, GOSR2, GPC5, GPR83, GPRC5C, GRHL2, GRIN2C, GRIP2, GRK5, HAAO, HECW2, HEYL, HGF, HHEX, HLA-DOA, HOPX, HOXC8, HPGD, HRH1, HS6ST3, HSD17B2, IFI44, IGF1, IGFN1, IL17B, IL7R, IQCB1, IRS4, ITIH3, ITM2A, JPH1, KALRN, KCNG3, KCNJ11, KCNK5, KCNMA1, KDF1, KIAA0319L, KIF12, KLK13, KLK8, LAMB4, LGI4, LILRA6, LOC400499, LOX, LPAR3, LXN, LY6K, MACO1, MAG, MAGEB17, MAL2, MANSC4, MAP3K12, MAP3K5, MARVELD2, MBD2, MCFD2, MEGF6, MFAP5, MGP, MGST1, MICB, MKX, MME, MMP1, MMP13, MPPED2, MPZL2, MT1F, MUSTN1, MYEOV, NDNF, NECAB1, NFE2L3, NGFR, NMU, NOMO1, NOS2, NPR1, NR4A2, NREP, NT5DC1, NT5E, NUPR1, OLFML2B, OLIG3, ONECUT3, OSBPL11, OTOG, PAPLN, PAPPA2, PAQR5, PAX5, PAX9, PBX1, PCDH11X, PCDH11Y, PCOLCE2, PCSK9, PCYOX1, PDZRN4, PENK, PGM5, PITX2, PKD1L1, PLAU, PLCL1, PLIN5, POSTN, POU2F2, PPM1J, PRDM11, PRIMA1, PROKR2, PRPH, PRRG4, PRSS12, PRSS35, PTGER4, PTH1R, PTHLH, RAB25, RAB27B, RAMP2, RASEF, RASL11B, RCSD1, RGS17, RGS4, RGS9, RHCE, RIMS4, RNF43, RPRM, RPS6KA5, RSPO4, RTL5, SACK1F, SAMD9, SAMD9L, SCN2B, SCN9A, SELENOW, SERINC3, SERPINE1, SFRP1, SFRP2, SH3GL3, SHF, SHISA2, SLC16A10, SLC16A6, SLC19A3, SLC24A2, SLC35A2, SLC5A7, SLC6A15, SLC6A17, SLC7A3, SLC9D1, SMAD7, SMTNL2, SNCA, SNX20, SOFU1, SOWAHA, SP6, SPMIP5, SPOCK3, SQOR, SRPX2, STEAP2, STEAP4, SULT1E1, SYK, SYNPO2, SYT12, TAT, TBX18, TCN2, TFAP2C, TMEM100, TMEM117, TMEM215, TMEM245, TMEM54, TMEM64, TMEM72, TMT1A, TNFRSF10A, TNMD, TRABD2B, TRAF3IP2, TRAPPC3L, TRHDE, TRMT9B, TRPM3, TSLP, TSPAN7, TTLL7, TXLNB, UBXN10, USH1G, VASH2, VCX3B, VGLL3, VSIG10L2, VWC2, WBP1L, WDR20, WDR72, WIF1, WNT2B, YBX2, ZBTB38, ZDHHC19, ZNF488, ZNF648

Column: 41398_2021_1681_MOESM2_ESM.xlsx-Suppl_Table_7-Unnamed_8
Caption: progressively downregulated over time, in the early progenitor stages and in differentiated cells (Fig. **1**)  Supplementary Tables
Genes (369): ABCA10, ABCA8, ABCC9, ABCG2, ACAA1, ACSL1, ACSL3, ACTG2, ADAMTS17, ADAMTS19, ADAMTSL3, ADCY2, ADI1, AFAP1L2, AFP, AGBL4, AJUBA, ALDH1A1, ALKBH2, ALX1, ALX4, AMBP, ANKRD30BL, ANO10, ANO2, ANXA3, AP1M2, AP1S3, APELA, APMAP, APOL3, ARHGEF28, ARPC2, ATP6V0D2, BCO1, BDKRB2, BHLHE22, BICC1, BMF, BMP3, C10orf105, C17orf113, C1orf210, C5orf58, C7, C8orf88, CA10, CA3, CA4, CACNA1D, CACNA1E, CAPN13, CAPN6, CASP4, CATSPERG, CAVIN2, CCDC148, CCDC198, CCDC3, CCDC85A, CD22, CD38, CD44, CD9, CDH23, CDON, CEMIP, CES1, CFAP91, CFC1, CFC1B, CFH, CFTR, CGB3, CHI3L1, CHODL, CHST4, CLDN19, CLMB, CMYA5, CNTN3, COL21A1, COL3A1, COL6A3, COL6A5, CORO2A, CPA4, CPAMD8, CPD, CPXM2, CR2, CRISPLD2, CRYAB, CRYBG1, CTSB, CUL4B, CXCL8, CYB561, CYB5A, DBX1, DBX2, DCN, DDX25, DGKK, DIO3, DMKN, DNAAF1, DOK4, DPYS, DRC11, EDA, EDN3, EEPD1, ELF4, ELOVL1, EMCN, ENG, ENPP5, EPAS1, EPB41L4B, EPS8, ERVMER34-1, ESRP1, ESRP2, ESRRB, F5, FAM181A, FAM43B, FGD5, FGF18, FGF19, FGF5, FLI1, FLT1, FMOD, FNDC1, FNDC5, FOXF1, FOXI3, FRMD6, FUT1, FXYD1, GABRA4, GABRP, GALNT7, GAS2, GBP3, GCNT1, GDF6, GLDN, GLRA2, GOSR2, GPC5, GPR83, GPRC5C, GRHL2, GRIN2C, GRIP2, GRK5, HAAO, HECW2, HEYL, HGF, HHEX, HLA-DOA, HOPX, HOXC8, HPGD, HRH1, HS6ST3, HSD17B2, IFI44, IGF1, IGFN1, IL17B, IL7R, IQCB1, IRS4, ITIH3, ITM2A, JPH1, KALRN, KCNG3, KCNJ11, KCNK5, KCNMA1, KDF1, KIAA0319L, KIF12, KLK13, KLK8, LAMB4, LGI4, LILRA6, LOX, LPAR3, LXN, LY6K, MACO1, MAG, MAGEB17, MAL2, MANSC4, MAP3K12, MAP3K5, MARVELD2, MBD2, MCFD2, MEGF6, MFAP5, MGP, MGST1, MICB, MKX, MME, MMP1, MMP13, MPPED2, MPZL2, MT1F, MUSTN1, MYEOV, NDNF, NECAB1, NFE2L3, NGFR, NMU, NOMO1, NOS2, NPR1, NR4A2, NREP, NT5DC1, NT5E, NUPR1, OLFML2B, OLIG3, ONECUT3, OSBPL11, OTOG, PAPLN, PAPPA2, PAQR5, PAX5, PAX9, PBX1, PCDH11X, PCDH11Y, PCOLCE2, PCSK9, PCYOX1, PDZRN4, PENK, PGM5, PITX2, PKD1L1, PLAU, PLCL1, PLIN5, POSTN, POU2F2, PPM1J, PRDM11, PRIMA1, PROKR2, PRPH, PRRG4, PRSS12, PRSS35, PTGER4, PTH1R, PTHLH, RAB25, RAB27B, RAMP2, RASEF, RASL11B, RCSD1, RGS17, RGS4, RGS9, RHCE, RIMS4, RNF43, RPRM, RPS6KA5, RSPO4, RTL5, SACK1F, SAMD9, SAMD9L, SCN2B, SCN9A, SELENOW, SERINC3, SERPINE1, SFRP1, SFRP2, SH3GL3, SHF, SHISA2, SLC16A10, SLC16A6, SLC19A3, SLC24A2, SLC35A2, SLC5A7, SLC6A15, SLC6A17, SLC7A3, SLC9D1, SMAD7, SMTNL2, SNCA, SNX20, SOFU1, SOWAHA, SP6, SPMIP5, SPOCK3, SQOR, SRPX2, STEAP2, STEAP4, SULT1E1, SYK, SYNPO2, SYT12, TAT, TBX18, TCN2, TFAP2C, TMEM100, TMEM117, TMEM215, TMEM245, TMEM54, TMEM64, TMEM72, TMT1A, TNFRSF10A, TNMD, TRABD2B, TRAF3IP2, TRAPPC3L, TRHDE, TRMT9B, TRPM3, TSLP, TSPAN7, TTLL7, TXLNB, UBXN10, USH1G, VASH2, VCX3B, VGLL3, VSIG10L2, VWC2, WBP1L, WDR20, WDR72, WIF1, WNT2B, YBX2, ZBTB38, ZDHHC19, ZNF488, ZNF648
